Paper: PMC7815406
Source: Rummagene, which extracts columns of genes from supplementary tables. Genes are given as human symbols even where the study used another organism, and not in the table's order.

Column: 4381272.f1.docx-0-Genes
Caption: Table S1: the albinism-related genes  Click here for additional data file
Genes (15): AP3B1, BLOC1S6, DTNBP1, EDN3, EDNRB, HPS1, HPS5, LRMDA, MITF, PAX3, SLC45A2, SNAI2, SOX10, TYR, TYRP1
